Source: Rummagene, which extracts columns of genes from supplementary tables. Genes are given as human symbols even where the study used another organism, and not in the table's order.

Genes (42): CASP8 LEF1 H1-0 BTG3 HMGB2 IL18 CDKN1A F2R BIRC3 ISG20 CDC25B FDXR TGFBR3 ENO2 AVPR1A NEFH CFLAR BTG2 BAX FAS RNASEL PSEN2 JUN IL1A FEZ1 CCNA1 GADD45A RETSAT GPX3 WEE1 GSN IER3 PMAIP1 TNF HMOX1 CLU CDKN1B PEA15 SQSTM1 HSPB1 CAV1 DCN
Column: NIHMS808256-supplement-supp_table1.xlsx-LS_Pathways_Up_-_Genes-Apoptosis
Caption: identification of DHT-responsive gene networks that are up-regulated (Fig 1D left panel, Fig S2, **Supplementary Table 1**)

Genes (23): ISG15 TMEM140 HERC6 CASP8 IFI30 IL7 IRF2 GMPR PROCR OAS1 IL4R IL15 PSMB8 TENT5A PSMA3 PLSCR1 TRIM5 MX1 CNP SLC25A28 SP110 SAMD9L NUB1
Column: NIHMS808256-supplement-supp_table1.xlsx-LS_Pathways_Up_-_Genes-Interferon_Alpha_Response
Caption: identification of DHT-responsive gene networks that are up-regulated (Fig 1D left panel, Fig S2, **Supplementary Table 1**)

Genes (59): MYOT CYP39A1 KCNQ2 PKP1 MSH5 GPRC5C CDH16 IDUA SCN10A CCR8 LFNG FSHB GTF3C5 GP2 PRODH KRT4 AMBN IFNG EPHA5 CLDN16 GPR19 BTG2 CD40LG MEFV INSL5 PDK2 ITIH3 NTF3 EDN1 SERPINB2 MX1 RYR2 KRT5 CNTFR ENTPD7 CPA2 OXT MTHFR IGFBP2 IRS4 NPHS1 LYPD3 KLK7 GPR3 SLC6A3 TSHB GDNF CD207 CCNA1 SYNPO SMPX IL5 RYR1 HTR1D KCND1 SLC5A5 CLSTN3 CHST2 TENT5C
Column: NIHMS808256-supplement-supp_table1.xlsx-LS_Pathways_Up_-_Genes-KRAS_Signaling_Down
Caption: identification of DHT-responsive gene networks that are up-regulated (Fig 1D left panel, Fig S2, **Supplementary Table 1**)

Genes (55): CA12 NCOR2 SLC1A4 XBP1 DUSP2 PGR PCP4 CA2 CCN5 EEIG1 PLAC1 CCNA1 KCNK5 CYP4F11 CPE KLF4 TNNC1 ASS1 PRSS23 ANXA9 ISG20 SERPINA1 IL17RB EMP2 LAMC2 RET DHCR7 CHST8 LSR ITPK1 SLC27A2 CAV1 DNAJC12 SFN PTGES SLC7A5 PDLIM3 GAL RAB31 MAPT GLA CXCL14 GINS2 HR BTG3 BLVRB RAPGEFL1 NMU NBL1 PDZK1 AREG SERPINA5 SEMA3B IDH2 PERP
Column: NIHMS808256-supplement-supp_table1.xlsx-LS_Pathways_Up_-_Genes-Estrogen_Response_Late
Caption: identification of DHT-responsive gene networks that are up-regulated (Fig 1D left panel, Fig S2, **Supplementary Table 1**)

Genes (52): KCNJ2 IRF7 PTGIR CSF3R EDN1 LIF IL15RA TACR1 CXCL9 TLR1 ADGRE1 RASGRP1 GABBR1 STAB1 CD48 MEFV CCL17 OLR1 IL4R SPHK1 TAPBP NFKBIA C3AR1 IL10 IL7R EMP3 PVR LCP2 TACR3 CLEC5A BTG2 ICOSLG CDKN1A TNFAIP6 SLC7A1 DCBLD2 ROS1 CD40 IL1A TNFSF15 CHST2 IL15 MSR1 IL18 HBEGF KCNMB2 CCL20 P2RX4 CCL2 PTGER2 CXCL8 ITGB8
Column: NIHMS808256-supplement-supp_table1.xlsx-LS_Pathways_Up_-_Genes-Inflammation_Response
Caption: identification of DHT-responsive gene networks that are up-regulated (Fig 1D left panel, Fig S2, **Supplementary Table 1**)

Genes (23): CRLF2 PDGFC HMOX1 ACVRL1 IL4R ITGA4 TYK2 GRB2 IL17RB CXCL9 IL7 IL1R2 IL15RA CSF3R CXCL13 CSF2RA FAS TNF CNTFR JUN SOCS3 CD36 IL12RB1
Column: NIHMS808256-supplement-supp_table1.xlsx-LS_Pathways_Up_-_Genes-ILK6_Jack_STAT3_Signaling
Caption: identification of DHT-responsive gene networks that are up-regulated (Fig 1D left panel, Fig S2, **Supplementary Table 1**)

Genes (42): PTGDS ACSM1 ABCD2 AHCY CRP CA2 AKR1C2 CYP27A1 LEAP2 FAS ALDH2 NDRG2 ACO2 F11 RETSAT AOX1 SAR1B GCNT2 ARG1 PTGES CD36 SLC1A5 DDAH2 ABCC2 PGD CYP2C18 PMM1 TMEM176B CYP4F2 G6PC1 IGF1 BLVRB TAT ITIH4 HMOX1 PDK4 SLC22A1 ITIH1 TPST1 ABCC3 AKR1C3 GCKR
Column: NIHMS808256-supplement-supp_table1.xlsx-LS_Pathways_Up_-_Genes-Xenobiotic_Metabolism
Caption: identification of DHT-responsive gene networks that are up-regulated (Fig 1D left panel, Fig S2, **Supplementary Table 1**)

Genes (38): COG2 SEC22B AP1G1 ATP6V1H SH3GL2 CLCN3 COPB2 PPT1 OCRL AP3B1 RAB22A ARFIP1 STAM KIF1B TMED2 LAMP2 GBF1 DNM1L VPS4B ADAM10 TMED10 SNAP23 LMAN1 SEC31A COPB1 CLTC TSG101 RPS6KA3 ABCA1 IGF2R NAPG ZW10 NAPA SCAMP1 MAPK1 ARFGEF1 ARFGEF2 ARCN1
Column: NIHMS808256-supplement-supp_table1.xlsx-ST1a-LS_Pathways_Down_-_Genes-Protein_Secretion
Caption: identification of DHT-responsive gene networks that are up-regulated (Fig 1D left panel, Fig S2, **Supplementary Table 1**)

Genes (96): HSPD1 XRCC6 GNL3 TOMM70 LSM7 STARD7 RSL1D1 EIF1AX PSMD14 RUVBL2 DHX15 PSMA7 SYNCRIP SF3A1 AP3S1 KARS1 NPM1 VBP1 CCT3 EPRS1 ETF1 YWHAQ EIF4A1 PSMC6 RPL34 MRPL23 NCBP1 TARDBP XPOT GOT2 GSPT1 PSMB3 BUB3 PSMC4 SNRPD2 SMARCC1 RAN C1QBP PSMD1 RPL22 KPNA2 SF3B3 CYC1 PSMA2 PRDX3 TFDP1 RANBP1 DDX21 YWHAE CCT2 CLNS1A CCT4 MRPS18B MYC NOLC1 ERH APEX1 CTPS1 TRIM28 CCNA2 PHB2 POLD2 HDDC2 SNRPA1 CCT5 PSMD7 ILF2 XPO1 MRPL9 CANX RAD23B COPS5 SNRPB2 RPL18 HSP90AB1 DDX18 SRPK1 EXOSC7 UBE2E1 SRM CUL1 EIF4G2 GLO1 ACP1 IARS1 PWP1 TCP1 EIF2S1 CCT7 MCM6 UBE2L3 SERBP1 VDAC1 SET LDHA KPNB1
Column: NIHMS808256-supplement-supp_table1.xlsx-ST1a-LS_Pathways_Down_-_Genes-Myc_Targets_V1
Caption: identification of DHT-responsive gene networks that are up-regulated (Fig 1D left panel, Fig S2, **Supplementary Table 1**)

Genes (35): UAP1 VAPA MAP7 CCND1 RPS6KA3 UBE2J1 NKX3-1 APPBP2 HMGCR KRT19 NGLY1 NCOA4 ELOVL5 HERC3 STK39 RAB4A PIAS1 ELL2 ABHD2 PDLIM5 HMGCS1 GUCY1A1 SLC26A2 ARID5B ABCC4 FKBP5 TMPRSS2 LMAN1 XRCC5 HOMER2 GNAI3 ADAMTS1 XRCC6 PGM3 BMPR1B
Column: NIHMS808256-supplement-supp_table1.xlsx-ST1a-LS_Pathways_Down_-_Genes-Androgen_Response
Caption: identification of DHT-responsive gene networks that are up-regulated (Fig 1D left panel, Fig S2, **Supplementary Table 1**)

Genes (86): MRPL15 GRPEL1 LRPPRC ATP6V1E1 SDHB IDH3B ACAT1 TIMM17A FH NDUFV2 ACADSB ATP5F1A NDUFB8 ATP5MF ATP6V1D ATP6V1H OPA1 NDUFS2 ETFA PHB2 PDHB DLAT POLR2F DLD NDUFV1 IMMT NDUFB7 CS SUCLG1 SDHC UQCRC2 ATP5PO MRPL34 ATP6AP1 CPT1A RHOT1 ATP6V1G1 NDUFS3 UQCRC1 MDH1 NDUFS1 COX17 NDUFS6 ATP5F1D NDUFA2 SLC25A11 ATP5MC1 IDH1 RHOT2 NDUFA3 TOMM70 MRPL11 VDAC1 PRDX3 MTRR PDHX ATP6V1C1 COX7A2 OGDH HCCS OXA1L GOT2 AFG3L2 TIMM8B IDH3A LDHA SUCLA2 ALAS1 MGST3 UQCRFS1 PDHA1 SURF1 CYB5R3 IDH3G HADHA TOMM22 COX5B ALDH6A1 ABCB7 CYC1 HADHB GLUD1 COX15 NDUFA9 TIMM10 TIMM13
Column: NIHMS808256-supplement-supp_table1.xlsx-ST1a-LS_Pathways_Down_-_Genes-Oxidative_Phosphorylation
Caption: identification of DHT-responsive gene networks that are up-regulated (Fig 1D left panel, Fig S2, **Supplementary Table 1**)

Genes (23): DDX18 PLK1 GRWD1 PES1 NPM1 UTP20 HSPD1 IMP4 PRMT3 NIP7 RCL1 RABEPK MYC NOC4L SLC29A2 WDR43 GNL3 TFB2M NOLC1 PUS1 SRM SORD MPHOSPH10
Column: NIHMS808256-supplement-supp_table1.xlsx-ST1a-LS_Pathways_Down_-_Genes-Myc_Targets_V2
Caption: identification of DHT-responsive gene networks that are up-regulated (Fig 1D left panel, Fig S2, **Supplementary Table 1**)

Genes (33): YWHAZ DKC1 LSM1 SRPRB CNOT2 YIF1A EXOSC10 TARS1 CNOT6 POP4 HSP90B1 SDAD1 EXOSC4 EXOSC2 SEC31A EXOSC9 IARS1 IFIT1 PARN ALDH18A1 CEBPG TATDN2 ATF6 DDX10 EIF4A2 EIF4G1 EXOSC1 NOLC1 EIF2S1 PDIA6 CKS1B NPM1 HYOU1
Column: NIHMS808256-supplement-supp_table1.xlsx-ST1a-LS_Pathways_Down_-_Genes-Unfolded_Protein_Response
Caption: identification of DHT-responsive gene networks that are up-regulated (Fig 1D left panel, Fig S2, **Supplementary Table 1**)

Genes (54): POLR2J POLR2G BOLA2 SURF1 ELOA EDF1 SF3A3 POLB POLD3 GTF2H3 POLE4 ERCC4 RFC5 AAAS NFX1 ERCC5 TAF12 NME4 NELFCD MRPL40 POLR2C DGUOK SNAPC5 POLR3C POLR1C TK2 BRF2 CANT1 RFC2 TSG101 NELFE SMAD5 POLR1H VPS28 GMPR2 DGCR8 TAF6 BCAP31 VPS37B TMED2 ARL6IP1 APRT GUK1 POLR2I UMPS GTF2H1 TAF1C DCTN4 AGO4 CETN2 TAF10 POLD4 POLR2F DAD1
Column: NIHMS808256-supplement-supp_table1.xlsx-ST1a-LS_Pathways_Down_-_Genes-DNA_Repair
Caption: identification of DHT-responsive gene networks that are up-regulated (Fig 1D left panel, Fig S2, **Supplementary Table 1**)

Genes (49): MTF2 PLK1 KATNA1 CKS2 CCNA2 SMARCC1 ILF3 CUL3 KPNA2 MNAT1 SS18 MCM6 MAPK14 CCND1 LIG3 CCNT1 SLC38A1 NEK2 CUL4A TOP1 BUB1 ODF2 CDC7 MYC KMT5A YTHDC1 NSD2 NUP98 KPNB1 SYNCRIP HSPA8 TFDP1 AMD1 PRP4K RAD23B EFNA5 CKS1B H2BC12 PRMT5 HUS1 CBX1 RACGAP1 WRN BARD1 NOLC1 CUL1 AURKA DKC1 CDC27
Column: NIHMS808256-supplement-supp_table1.xlsx-ST1a-LS_Pathways_Down_-_Genes-G2M_Checkpoint
Caption: identification of DHT-responsive gene networks that are up-regulated (Fig 1D left panel, Fig S2, **Supplementary Table 1**)

Genes (64): TPX2 RANBP9 AKAP13 CKAP5 CDC27 YWHAE CEP192 ARFGEF1 ARHGEF3 CEP72 KIF1B PDLIM5 KIF4A MYH9 KIF23 ARHGDIA ITSN1 VCL MAP1S NEK2 ARFIP2 UXT CDK5RAP2 CLASP1 ECT2 CAPZB RFC1 CDC42 ALMS1 PAFAH1B1 ATG4B TLK1 ARHGEF12 TAOK2 TIAM1 RAPGEF6 EPB41 TRIO AURKA NIN MYH10 RABGAP1 KIFAP3 DYNC1H1 DOCK4 EPB41L2 KATNA1 ABI1 KIF3B KPTN BUB1 CDC42BPA OPHN1 PLK1 MAPRE1 TUBD1 LRPPRC TUBGCP2 MYO1E CPAP RAB3GAP1 RACGAP1 PLEKHG2 RASA1
Column: NIHMS808256-supplement-supp_table1.xlsx-ST1a-LS_Pathways_Down_-_Genes-Mitotic_Spindle
Caption: identification of DHT-responsive gene networks that are up-regulated (Fig 1D left panel, Fig S2, **Supplementary Table 1**)

Genes (65): HSDL2 AADAT ALDH3A2 ADH7 HSD17B4 GAD2 MLYCD HMGCS1 REEP6 UROS BPHL D2HGDH IDH3G IDH1 KMT5A PDHA1 CEL SUCLA2 PTS RAP1GDS1 DLD BLVRA HSPH1 BCKDHB ACOX1 UGDH MAOA SUCLG1 HADH SERINC1 UROD AUH SDHC ENO3 IDH3B PDHB ALDH9A1 DHCR24 RDH11 ACOT2 MGLL GPD2 GCDH CRYZ BMPR1B PCBD1 LDHA ADSL CYP1A1 HADHB HSP90AA1 CD1D HCCS SMS MDH1 FH PSME1 METAP1 ELOVL5 APEX1 GAPDHS IL4I1 CPT1A HIBCH NSDHL
Column: NIHMS808256-supplement-supp_table1.xlsx-ST1a-LS_Pathways_Down_-_Genes-Fatty_Acid_Metabolism
Caption: identification of DHT-responsive gene networks that are up-regulated (Fig 1D left panel, Fig S2, **Supplementary Table 1**)

Genes (53): SYNCRIP TK1 MSH2 PRPS1 TRIP13 POLD3 CDCA8 HUS1 ING3 PRKDC BARD1 CHEK2 SPAG5 CKS2 ILF3 RACGAP1 MKI67 CKS1B BUB1B MYC AK2 TFRC PHF5A MLH1 POLD2 CTPS1 PLK1 XRCC6 RBBP7 EED RAN AURKA IPO7 GSPT1 KPNA2 MCM6 PPP1R8 CTCF NUP153 RFC2 PAICS RFC1 KIF4A POLE4 RANBP1 PMS2 ZW10 LYAR NOLC1 EIF2S1 CDCA3 MRE11 NUP205
Column: NIHMS808256-supplement-supp_table1.xlsx-ST1a-LS_Pathways_Down_-_Genes-E2F_Targets
Caption: identification of DHT-responsive gene networks that are up-regulated (Fig 1D left panel, Fig S2, **Supplementary Table 1**)

Genes (21): TRIM33 PPP1CA WWTR1 FNTA ID1 PPM1A CDH1 HIPK2 HDAC1 CTNNB1 ACVR1 ID3 TJP1 SKI SMURF2 BMPR2 SMAD1 UBE2D3 SMAD6 MAP3K7 BCAR3
Column: NIHMS808256-supplement-supp_table1.xlsx-ST1a-LS_Pathways_Down_-_Genes-TGF_Beta_Signaling
Caption: identification of DHT-responsive gene networks that are up-regulated (Fig 1D left panel, Fig S2, **Supplementary Table 1**)

Genes (96): KIF4A TACC3 CDC7 NUP98 KIF11 KIF22 MCM6 KMT5A CCND1 AMD1 CCNA2 SUV39H1 CDC20 TPX2 TTK TFDP1 STMN1 HIF1A HMGN2 KIF2C HMGB3 CCNB2 UPF1 KIF5B MARCKS PBK NEK2 SMARCC1 HSPA8 HMMR CDKN2C GSPT1 PTTG1 CHEK1 H2AX CKS2 RACGAP1 KPNA2 UBE2S TOP2A CENPA FBXO5 NOLC1 SS18 YTHDC1 BIRC5 BUB1 EXO1 EFNA5 KATNA1 FANCC AURKA STAG1 NASP KNL1 RAD21 NSD2 EZH2 TMPO MAD2L1 MAPK14 CTCF MKI67 SMC1A TLE3 SLC38A1 STIL CDKN1B SMC4 SFPQ CDKN3 H2BC12 AURKB CKS1B PAFAH1B1 SYNCRIP PRC1 NUSAP1 CDC25B ATF5 CENPF TROAP KIF23 CDC27 LMNB1 MYC RBL1 ODF2 RAD23B TOP1 NUMA1 PLK1 RASAL2 BUB3 UBE2C POLQ
Column: NIHMS808256-supplement-supp_table1.xlsx-ST1b-G2M_Pathways_Up_-_Genes-G2M_Checkpoint
Caption: identification of DHT-responsive gene networks that are up-regulated (Fig 1D left panel, Fig S2, **Supplementary Table 1**)

Genes (100): BUB1B RFC2 BARD1 UBE2S WEE1 CDCA3 EZH2 PTTG1 HMMR POLD3 H2AX MCM7 NUP153 RAD21 CKS2 CTPS1 AURKA HMGB3 UBE2T CDC25B CNOT9 POLE4 BIRC5 DIAPH3 LMNB1 POLE TOP2A MELK RACGAP1 MKI67 EED IPO7 CHEK1 STAG1 DONSON NUP205 RNASEH2A RRM2 MAD2L1 PRKDC TP53 PLK1 SLBP KIF2C CIT CDKN1B HELLS MYC TFRC TIMELESS GSPT1 TCF19 AURKB CKS1B STMN1 CTCF DNMT1 TRIP13 MCM2 CBX5 TMPO ILF3 KIF4A ATAD2 BRMS1L SUV39H1 HMGB2 RFC3 PNN CDC20 RAD51AP1 KIF22 MLH1 NCAPD2 NASP LIG1 CDKN1A PRPS1 CSE1L CDKN2C CDCA8 KPNA2 H2AZ1 MSH2 CCNB2 MCM6 MCM5 TACC3 ING3 CDKN3 SMC1A PCNA NOLC1 LYAR RAD1 GINS1 SPAG5 SMC4 SYNCRIP PPP1R8
Column: NIHMS808256-supplement-supp_table1.xlsx-ST1b-G2M_Pathways_Up_-_Genes-E2F_Targets
Caption: identification of DHT-responsive gene networks that are up-regulated (Fig 1D left panel, Fig S2, **Supplementary Table 1**)

Genes (70): NUMA1 TRIO TUBD1 KIF23 PLK1 SMC4 MAPRE1 FGD6 PCNT MARCKS ABI1 CENPF KIF2C ANLN TOP2A BCL2L11 MID1 LMNB1 KIF1B PAFAH1B1 KIF22 SSH2 TTK VCL BUB1 MYO1E CDK5RAP2 DLG1 DST KATNA1 KIF5B MYH10 RABGAP1 CDC27 RASAL2 RACGAP1 FBXO5 ARFGEF1 SMC1A KNTC1 MYO9B RAB3GAP1 ARHGAP10 AKAP13 ARHGEF12 AURKA EPB41 NUSAP1 TPX2 BIRC5 SPTAN1 DYNC1H1 STK38L NEK2 CCNB2 ITSN1 PRC1 RANBP9 CEP192 KIF11 KIF4A RASA1 CLASP1 PDLIM5 NIN ECT2 PALLD OPHN1 MYH9 CKAP5
Column: NIHMS808256-supplement-supp_table1.xlsx-ST1b-G2M_Pathways_Up_-_Genes-Mitotic_Spindle
Caption: identification of DHT-responsive gene networks that are up-regulated (Fig 1D left panel, Fig S2, **Supplementary Table 1**)

Genes (47): H1-0 ELK4 MAF PIAS1 SMS ABCC4 AZGP1 CCND1 UBE2J1 MAP7 HOMER2 ELOVL5 LMAN1 UAP1 SPDEF ACTN1 GUCY1A1 HERC3 ADAMTS1 FKBP5 STK39 SRF PDLIM5 VAPA ABHD2 SORD ARID5B APPBP2 ELL2 NGLY1 XRCC5 GSR TSC22D1 SELENOP PLPP1 ACSL3 GNAI3 CENPN TARP B4GALT1 NKX3-1 DHCR24 SLC38A2 SLC26A2 RPS6KA3 HMGCR ALDH1A3
Column: NIHMS808256-supplement-supp_table1.xlsx-ST1b-G2M_Pathways_Up_-_Genes-Androgen_Response
Caption: identification of DHT-responsive gene networks that are up-regulated (Fig 1D left panel, Fig S2, **Supplementary Table 1**)

Genes (43): SEC31A COPB1 ARFIP1 NAPA LMAN1 LAMP2 CLTC DST RAB14 MAPK1 RAB22A SCRN1 ARCN1 SNAP23 ARFGEF2 MON2 KIF1B SCAMP1 STAM TMED10 YIPF6 AP2S1 TMED2 ANP32E VAMP3 RER1 CLN5 IGF2R NAPG RPS6KA3 AP3B1 GBF1 AP2M1 ATP7A CLCN3 SCAMP3 ARFGEF1 RAB5A ADAM10 OCRL AP2B1 SEC22B AP1G1
Column: NIHMS808256-supplement-supp_table1.xlsx-ST1b-G2M_Pathways_Up_-_Genes-Protein_Secretion
Caption: identification of DHT-responsive gene networks that are up-regulated (Fig 1D left panel, Fig S2, **Supplementary Table 1**)

Genes (24): SLC20A1 TGFB1 SERPINE1 BMPR2 WWTR1 ID3 NCOR2 ID2 ENG PPM1A HIPK2 IFNGR2 RHOA HDAC1 THBS1 PPP1CA SMURF2 TRIM33 TJP1 CDH1 UBE2D3 KLF10 BMPR1A SMAD1
Column: NIHMS808256-supplement-supp_table1.xlsx-ST1b-G2M_Pathways_Up_-_Genes-TGF_Beta_Signaling
Caption: identification of DHT-responsive gene networks that are up-regulated (Fig 1D left panel, Fig S2, **Supplementary Table 1**)

Genes (61): CTPS1 EPRS1 MYC NPM1 KPNB1 MCM7 MAD2L1 CCT5 PSMC6 DHX15 SNRPB2 PCNA RAD23B PABPC4 ERH KPNA2 CANX NCBP1 GNL3 RFC4 UBE2L3 MRPL9 SF3A1 GLO1 PSMD1 TYMS H2AZ1 EIF4G2 CDK2 IARS1 NOLC1 TARDBP NCBP2 RSL1D1 DDX18 RRM1 PTGES3 XRCC6 SF3B3 CDC20 XPOT BUB3 CAD CCT4 SMARCC1 PABPC1 MCM2 SERBP1 SYNCRIP YWHAQ DDX21 UBA2 UBE2E1 HSPD1 MCM5 TCP1 PRDX3 TFDP1 CCNA2 GSPT1 MCM6
Column: NIHMS808256-supplement-supp_table1.xlsx-ST1b-G2M_Pathways_Up_-_Genes-Myc_Targets_V1
Caption: identification of DHT-responsive gene networks that are up-regulated (Fig 1D left panel, Fig S2, **Supplementary Table 1**)

Genes (19): KIF2C AURKA COIL TTK MAP7 ZC3H14 BUB1 ZPBP PARP2 CDKN3 PRKAR2A HSPA4L STRBP NCAPH CCNB2 NEK2 EZH2 TOPBP1 TSN
Column: NIHMS808256-supplement-supp_table1.xlsx-ST1b-G2M_Pathways_Up_-_Genes-Spermatogenesis
Caption: identification of DHT-responsive gene networks that are up-regulated (Fig 1D left panel, Fig S2, **Supplementary Table 1**)

Genes (43): SYTL2 PIK3R3 AURKA ITGB2 STARD4 TFRC GSR SSR1 ATP6V1D PLK1 TMEM97 TPI1 RRM2 ACSL3 NUFIP1 RAB1A ACACA BUB1 GSK3B CCNG1 HMGCR GCLC CDKN1A FDXR ELOVL5 PITPNB ERO1A HSPD1 PSMC6 NUP205 TXNRD1 GBE1 IMMT DHFR G6PD GMPS ACTR2 ATP2A2 EPRS1 ADD3 TES ACTR3 UBE2D3
Column: NIHMS808256-supplement-supp_table1.xlsx-ST1b-G2M_Pathways_Up_-_Genes-MTORC1_Signaling
Caption: identification of DHT-responsive gene networks that are up-regulated (Fig 1D left panel, Fig S2, **Supplementary Table 1**)

Genes (42): SULT2B1 ABHD2 TMPRSS3 EGR3 HSPA4L ID2 HOMER2 DHRS2 CA2 AGR2 DNAJC1 SCNN1A AFF1 CKB RABEP1 SLC29A1 DLG5 SIAH2 CCND1 TFF1 PGR IDH2 SFN TFPI2 TOP2A RNASEH2A CDC20 KIF20A ELOVL5 STIL EMP2 ADD3 KRT13 CDH1 SLC2A8 PDCD4 UGDH PERP RAPGEFL1 FKBP5 NRIP1 SLC26A2
Column: NIHMS808256-supplement-supp_table1.xlsx-ST1b-G2M_Pathways_Up_-_Genes-Estrogen_Response_Late
Caption: identification of DHT-responsive gene networks that are up-regulated (Fig 1D left panel, Fig S2, **Supplementary Table 1**)

Genes (51): EBP PSEN1 PDCD4 APP PTK2 SLC20A1 DNAJA1 TOP2A BCL2L11 ADD1 ANXA1 CFLAR CASP6 EMP1 BTG3 PPP3R1 CDK2 IFNGR1 WEE1 TGFBR3 CDKN1A PLAT CDC25B GSR CDKN1B BCL2L2 CASP7 IL1B EGR3 SPTAN1 DIABLO FDXR RNASEL HMGB2 AVPR1A CLU RHOT2 ERBB3 CCND1 BCL2L1 RETSAT CASP8 PDGFRB BNIP3L PRF1 CTH ANKH H1-0 IGF2R CREBBP PPP2R5B
Column: NIHMS808256-supplement-supp_table1.xlsx-ST1b-G2M_Pathways_Up_-_Genes-Apoptotsis
Caption: identification of DHT-responsive gene networks that are up-regulated (Fig 1D left panel, Fig S2, **Supplementary Table 1**)

Genes (32): ACTR2 THEM4 UBE2D3 MAPK9 MAPK1 ACTR3 CDK2 CDKN1B SMAD2 AP2M1 RPS6KA3 CFL1 PPP1CA ITPR2 GSK3B RIPK1 CDKN1A VAV3 PIK3R3 SFN RALB PLA2G12A PRKAR2A NCK1 MKNK1 RAF1 CAB39L YWHAB TNFRSF1A CLTC DUSP3 ACACA
Column: NIHMS808256-supplement-supp_table1.xlsx-ST1b-G2M_Pathways_Up_-_Genes-PI3K_AKT_MTOR_Signaling
Caption: identification of DHT-responsive gene networks that are up-regulated (Fig 1D left panel, Fig S2, **Supplementary Table 1**)

Genes (10): LDB1 TLE3 L1CAM RTN1 RASA1 MYH9 TLE1 OPHN1 ADGRG1 SCG2
Column: NIHMS808256-supplement-supp_table1.xlsx-ST1b-G2M_Pathways_Up_-_Genes-Hedgehog_Signaling
Caption: identification of DHT-responsive gene networks that are up-regulated (Fig 1D left panel, Fig S2, **Supplementary Table 1**)

Genes (12): GNL3 TCOF1 MCM5 DDX18 NOLC1 PLK1 HSPD1 SLC29A2 MYC TMEM97 WDR43 PUS1
Column: NIHMS808256-supplement-supp_table1.xlsx-ST1b-G2M_Pathways_Up_-_Genes-Myc_Targets_V2
Caption: identification of DHT-responsive gene networks that are up-regulated (Fig 1D left panel, Fig S2, **Supplementary Table 1**)

Genes (38): FHL2 PDLIM5 SFMBT1 MT1E PIAS3 DDAH1 ADGRL2 TJP1 SPOP TGFBR3 PRDM2 YTHDC1 MYC TFPI NR1D2 DLG1 ARHGEF9 LAMC1 PTPRM ATRN APBB2 NFKB1 MAP1B PIK3R3 ADD3 SIPA1L1 ATP2C1 MAPK14 ATP2B1 SERPINE1 CDC42BPA BMPR1A NR3C1 CDKN1B SYNE1 PDGFRB CAP2 AKT3
Column: NIHMS808256-supplement-supp_table1.xlsx-ST1b-G2M_Pathways_Up_-_Genes-UV_Response_Down
Caption: identification of DHT-responsive gene networks that are up-regulated (Fig 1D left panel, Fig S2, **Supplementary Table 1**)

Genes (48): NUDT9 SEC61A1 POLE4 POLB TMED2 BOLA2 SDCBP POLA1 TYMS SNAPC4 DCTN4 RFC3 ALYREF GTF2B POLR2E ARL6IP1 RFC5 ADCY6 AGO4 NFX1 ELOA SMAD5 NCBP2 LIG1 GTF3C5 TP53 POLR2A XPC ERCC5 SUPT5H STX3 UMPS TARBP2 SF3A3 RFC4 DDB2 BCAM PCNA CANT1 POLD3 GTF2H1 ZWINT REV3L PRIM1 TAF12 ERCC4 POM121 RFC2
Column: NIHMS808256-supplement-supp_table1.xlsx-ST1b-G2M_Pathways_Up_-_Genes-DNA_Repair
Caption: identification of DHT-responsive gene networks that are up-regulated (Fig 1D left panel, Fig S2, **Supplementary Table 1**)

Genes (30): KIF5B PDIA5 EIF4G1 IARS1 EXOSC9 IGFBP1 SSR1 CKS1B NPM1 BAG3 H2AX EXOSC2 EXOSC10 IFIT1 CNOT4 CNOT6 XPOT SEC31A MTREX EXOC2 YWHAZ DCP1A DDX10 LSM1 CCL2 CNOT2 ERO1A YIF1A TARS1 NOLC1
Column: NIHMS808256-supplement-supp_table1.xlsx-ST1b-G2M_Pathways_Up_-_Genes-Unfolded_Protein_Response
Caption: identification of DHT-responsive gene networks that are up-regulated (Fig 1D left panel, Fig S2, **Supplementary Table 1**)

Genes (48): TOB1 FDXR MXD1 IRAK1 ANKRA2 ZNF365 XPC CGRRF1 ERCC5 TM4SF1 PERP RAP2B SLC35D1 CDKN1A SP1 HSPA4L PLXNB2 CCNG1 EI24 PCNA SFN DDB2 SDC1 KIF13B BAK1 HEXIM1 MDM2 H2AC25 PLK3 EPHX1 RETSAT RB1 TAX1BP3 BTG1 APP TP53 CD82 UPP1 CCNK ABCC5 H1-2 EPHA2 NUDT15 POM121 ZFP36L1 TSC22D1 ST14 FBXW7
Column: NIHMS808256-supplement-supp_table1.xlsx-ST1b-G2M_Pathways_Up_-_Genes-P53_Pathway
Caption: identification of DHT-responsive gene networks that are up-regulated (Fig 1D left panel, Fig S2, **Supplementary Table 1**)

Genes (21): ATF5 TMEM97 ANXA5 PDK3 LGMN ETHE1 GNAI1 MAL2 CHKA AVPR1A STARD4 S100A11 TP53INP1 EBP CLU CXCL16 ACAT2 ATXN2 HMGCR GUSB PNRC1
Column: NIHMS808256-supplement-supp_table1.xlsx-ST1b-G2M_Pathways_Up_-_Genes-Cholesterol_Homeostasis
Caption: identification of DHT-responsive gene networks that are up-regulated (Fig 1D left panel, Fig S2, **Supplementary Table 1**)

Genes (58): MBOAT2 EZH1 TOP1 GCLC ENDOD1 LAMP2 PPOX EIF2AK1 ADD1 TMEM9B PICALM TSPAN5 ELL2 RANBP10 FBXO34 GMPS CA2 BCAM GYPC H1-0 ERMAP ABCB6 VEZF1 SYNJ1 SDCBP DAAM1 RBM5 TRAK2 EPB41 BNIP3L NR3C1 PPP2R5B DMTN TFDP2 GAPVD1 FBXO7 SLC6A9 SELENBP1 SEC14L1 XPO7 PC CDC27 ARHGEF12 MINPP1 ATG4A TNRC6B PDZK1IP1 CAST LPIN2 H4C3 ICAM4 FECH KLF3 XK ATP6V0A1 TFRC BTRC CLCN3
Column: NIHMS808256-supplement-supp_table1.xlsx-ST1b-G2M_Pathways_Up_-_Genes-Heme_Metabolism
Caption: identification of DHT-responsive gene networks that are up-regulated (Fig 1D left panel, Fig S2, **Supplementary Table 1**)

Genes (36): PLOD1 GPC1 RARS1 NASP GFPT1 IL13RA1 CASP6 CENPA SLC25A13 B4GALT1 GLCE XYLT2 ELF3 NDUFV3 EXT2 PGM2 ECD ALDH9A1 DSC2 KIF2A GNPDA1 HMMR SDC1 KIF20A DLD GUSB TPI1 HDLBP ABCB6 FUT8 G6PD STMN1 AURKA GCLC ERO1A CACNA1H
Column: NIHMS808256-supplement-supp_table1.xlsx-ST1b-G2M_Pathways_Up_-_Genes-Glycolysis
Caption: identification of DHT-responsive gene networks that are up-regulated (Fig 1D left panel, Fig S2, **Supplementary Table 1**)

Genes (13): PSEN2 JAG1 PSENEN SAP30 NOTCH1 FZD1 LFNG NOTCH2 NOTCH3 DTX4 DTX1 TCF7L2 MAML2
Column: NIHMS808256-supplement-supp_table1.xlsx-ST1c-G2M_Pathways_Down_-_Genes-Notch_Signaling
Caption: identification of DHT-responsive gene networks that are up-regulated (Fig 1D left panel, Fig S2, **Supplementary Table 1**)

Paper: PMC5364060 (part 3 of 3)
